Source: Rummagene, which extracts columns of genes from supplementary tables. Genes are given as human symbols even where the study used another organism, and not in the table's order.

Genes (10): CD34, CD44, CXCR4, ITGB1, KIT, MCAM, NGFR, NT5E, PECAM1, PTPRC
Column: v1.xml-Table_1-Marker

Paper: PMC6041151
